Paper: PMC9868736
Source: Rummagene, which extracts columns of genes from supplementary tables. Genes are given as human symbols even where the study used another organism, and not in the table's order.

Column: Table4.XLSX-工作表_1-LASSO
Caption: Click here for additional data file
Genes (13): GNPNAT1, PSMA4, SLX9, AHSA1, PSMB7, LDHA, ALDOA, GNG7, GRIA1, PLEK2, SEC61G, C1QTNF6, LYPD3

Column: Table4.XLSX-工作表_1-CoxBOOST
Caption: Click here for additional data file
Genes (12): GNPNAT1, LDHA, SLX9, GNG7, ALDOA, PLEK2, AHSA1, LYPD3, PSMB7, SEC61G, GRIA1, C1QTNF6

Column: Table4.XLSX-工作表_1-SURV_RF
Caption: Click here for additional data file
Genes (12): C1QTNF6, SLC2A1, SLC16A3, LDHA, VDAC2, PLEK2, TMT1A, GNPNAT1, GAPDH, GPX8, SEC61G, BMAL2
